Paper: PMC9036134 (part 25 of 32)
Gene lists read by software from the paper's tables and supplementary files (Rummagene). Names were converted to human gene symbols, whatever the organism studied; row order is not kept.

Column: mmc7.xlsx-TableS6-Unnamed_114
Caption: We performed MEGENA on the transcriptomic data corresponding to each sex (Tables S5 and **S6**)  Table S6. Male ferrets: MEGENA network module composition, related to Figure 4
Genes (160): ABITRAM, ADAM19, ADAR, ADAT1, ANKFY1, ARID5B, ATP13A1, B4GALT6, BAG4, BFAR, C4orf36, CAPN10, CCDC184, CCDC40, CCL8, CDHR5, CDKN2AIP, CEMIP2, CEP152, CFAP410, CGAS, CHRNB1, CLCC1, CMPK2, CNNM4, CSPG5, CTRL, DBN1, DHX58, DNAJB4, DPEP1, DRAM2, DTX3L, DUSP5, DYNC1H1, EGLN1, EIF2B2, EIF6, EMB, EXT1, FAM184A, FAM3B, FAP, FLYWCH1, GDA, GPATCH11, HECTD3, HELZ2, HERC5, HERC6, HSH2D, IDO1, IFI44, IFI44L, IFIH1, IFIT2, IFIT3, IFIT5, IL4I1, IRF2, IRF7, IRF9, ISG15, ITGA10, KCNAB2, KHNYN, KLF12, KYNU, LGALS8, LIPT2, LUZP1, MAMLD1, MAP3K5, MARCHF5, MOV10, MPST, MX2, NAP1L2, NEDD4, NLRC5, NMI, NPR1, NR4A2, OAS1, OAS3, OSBP2, OSBPL10, OXA1L, PANX1, PARP12, PARP9, PEX11B, PHF11, PLEKHG1, PML, PRPF3, PSMB10, RAB2B, RASGEF1A, RBM8A, RIGI, RNF213, RSAD2, RTP3, RTP4, RUFY3, SAMD9L, SAMHD1, SCARB2, SDR39U1, SH3GLB2, SHFL, SIDT2, SIGLEC1, SIMC1, SLC10A6, SLC48A1, SLC9A8, SMC2, SOCS1, SPG11, SRSF10, ST6GALNAC4, STARD13, STAT1, STAT2, STAT5A, STEEP1, STRIP2, STX6, SYNJ2BP, TAF11, TAGLN, TDRD7, TERF2IP, TMEM229B, TMEM41A, TNFSF10, TNIP1, TP53I13, TRIM21, TRIM22, TRIM25, TRNAU1AP, TSC22D2, TST, TTC31, UBA7, USP25, VDR, WDR37, WDR44, WDR55, WDR7, ZBP1, ZNF23, ZNF597, ZNF618, ZNFX1, ZSWIM4

Column: mmc7.xlsx-TableS6-Unnamed_115
Caption: We performed MEGENA on the transcriptomic data corresponding to each sex (Tables S5 and **S6**)  Table S6. Male ferrets: MEGENA network module composition, related to Figure 4
Genes (132): ABHD14B, ACTR8, ADAMTS14, AGAP2, AHRR, AMIGO3, ANKRD22, ANO8, AOAH, APOL5, ARL14, ATAD1, AXL, BACE1, BAG3, BAIAP2, BAK1, BATF2, BATF3, BBS9, BLOC1S5, BMAL1, BMF, BRI3BP, BST2, C17orf58, CACNA1H, CDC14A, CDC14B, CELF2, CLGN, CMYA5, CREB5, CYREN, DDX24, DDX60, DNAJB1, EPSTI1, ETV7, FAM171A1, FAR2, FARP2, GADD45B, GALT, GATAD2A, GPR33, GRIPAP1, GSDMD, GTF2B, HES4, IER3, IL4R, L1CAM, LDLRAD4, LGALS3BP, LRRC57, LSM6, LY9, LYL1, MAN1A1, ME1, MGAT2, MPI, MPLKIP, MRPS27, MUC1, MYO16, NFS1, NHLRC1, OAS2, OASL, OTULINL, P2RX4, PACS1, PARM1, PDE3B, PDE4B, PPFIA3, PSAT1, PSMB8, PSMB9, PSME1, PSME2, PTK2, RAB11A, RAB29, RAB32, RET, RFX2, RIMS3, RNF20, RORA, SAMD4A, SAT1, SAYSD1, SIAH2, SLAMF8, SLC22A7, SLC25A29, SLC25A48, SLC35C1, SLC35D2, SNTB1, SPART, SPPL3, ST8SIA6, STING1, STOML1, SYTL1, TACC2, TAGAP, TAP1, TK2, TMBIM1, TMEM128, TMEM140, TMPRSS2, TNFSF15, TRAFD1, TRANK1, TRIM38, TRIM5, TSPAN2, TTC9C, UBE2L6, USF1, VTA1, VWCE, WARS1, WDR25, WFS1, ZSWIM7

Column: mmc7.xlsx-TableS6-Unnamed_116
Caption: We performed MEGENA on the transcriptomic data corresponding to each sex (Tables S5 and **S6**)  Table S6. Male ferrets: MEGENA network module composition, related to Figure 4
Genes (61): ACOD1, ALDOC, ARHGAP24, CAPNS1, CASP7, CASTOR1, CCNJ, CD274, CFLAR, CHMP5, CNOT4, CNOT8, CSF1, DUSP7, DYNLT1, ENTPD4, ETFBKMT, FYB1, GPBP1L1, H3-3B, HCAR1, HPS3, HUS1, IL17REL, IL27, IL6, IRF2BP2, KCNE3, KCNMB4, KIF3A, KYAT1, LMO2, MAP3K8, MCL1, NCAPD3, NPDC1, NTAN1, NUDT9, OLR1, PCNX1, PLSCR5, PPP4R4, PRDM1, RAB11FIP4, RAD18, RBP7, RIPK2, SDHAF1, SELL, SH2D1B, SLC37A1, SLF1, SP100, TASL, TLR8, TNFAIP3, TNFSF13B, TNIP3, TXNL4B, WDHD1, WIPF1

Column: mmc7.xlsx-TableS6-Unnamed_117
Caption: We performed MEGENA on the transcriptomic data corresponding to each sex (Tables S5 and **S6**)  Table S6. Male ferrets: MEGENA network module composition, related to Figure 4
Genes (69): AGPAT5, ANKRD13B, ARF6, BLOC1S6, C21orf91, C9orf72, CASP10, CASP8, CEP170, CHD1, CLEC2A, CLEC2D, CLPP, COG7, CRACR2A, CSGALNACT2, DIPK1B, DOCK10, DOCK4, DRAP1, DUSP2, ECHS1, EFR3A, ETNK1, ETV2, GNB4, GPAA1, HDAC10, IDH3A, INSL6, INTS12, KANSL3, KCNAB3, MAPK8IP1, MARF1, MAT2B, MED25, MRPS2, MTA1, MXD3, P2RY1, PDLIM5, PIK3AP1, PIK3CA, PLEKHF2, PPP1R21, PRPF31, PTOV1, RABL3, REEP4, RIPK1, S100A1, SAMD15, SFMBT1, SLX4IP, SMIM15, SNX21, STUB1, TAB3, TMED8, TMEM214, TONSL, TRAPPC4, USP12, VCPIP1, VPS37A, VPS54, YAF2, ZNHIT2

Column: mmc7.xlsx-TableS6-Unnamed_118
Caption: We performed MEGENA on the transcriptomic data corresponding to each sex (Tables S5 and **S6**)  Table S6. Male ferrets: MEGENA network module composition, related to Figure 4
Genes (41): AP3D1, BLMH, BRD2, CBR4, CEP70, CNIH1, CS, DUS4L, EIF2A, EIF3A, ELAC1, FAM120A, GPR180, HAT1, IPO7, ITGB7, KIAA0586, NAA15, NNT, PIF1, PKP4, PLEKHA8, PPAT, PRRC1, RMDN2, SDAD1, SGPP1, SLC20A1, SLC41A2, SQSTM1, SRP72, TAF9B, TMPO, TOPBP1, TYK2, UGDH, USP19, WEE1, ZC3H3, ZFP64, ZW10

Column: mmc7.xlsx-TableS6-Unnamed_119
Caption: We performed MEGENA on the transcriptomic data corresponding to each sex (Tables S5 and **S6**)  Table S6. Male ferrets: MEGENA network module composition, related to Figure 4
Genes (21): B3GALNT2, CASZ1, CCDC134, CCDC61, CDK19, ERC1, EZR, GSE1, PAN2, PARP4, PGM2L1, RXYLT1, SEC23A, SETDB1, TMEM147, TRIM56, UBN2, WDFY1, ZC3HAV1, ZNF581, ZNF628

Column: mmc7.xlsx-TableS6-Unnamed_120
Caption: We performed MEGENA on the transcriptomic data corresponding to each sex (Tables S5 and **S6**)  Table S6. Male ferrets: MEGENA network module composition, related to Figure 4
Genes (13): CD163, CD86, CEP135, LIPA, LY86, MANSC1, RASL11A, RGS1, RIN2, SLC8A1, ST7, TBC1D12, TLR1

Column: mmc7.xlsx-TableS6-Unnamed_121
Caption: We performed MEGENA on the transcriptomic data corresponding to each sex (Tables S5 and **S6**)  Table S6. Male ferrets: MEGENA network module composition, related to Figure 4
Genes (44): ATM, ATP6V0A2, C1GALT1, CCSER2, CDADC1, CHRNE, CLASP2, CNTNAP5, DDHD1, DIABLO, DIPK2A, EDA, FANCB, FER, GPR15, HACD2, IRF4, ITPR2, MAP3K1, MAP4K5, MAPK8, MNS1, MORN3, MYOM1, N4BP2L1, NSUN3, OTUD3, P2RY10, PPP3CB, PTPN22, PYGO1, RETREG1, S100PBP, SANBR, SESN1, SLC16A10, SLC4A7, STK26, TC2N, TFRC, TMEM161B, TNFRSF13B, TRIP10, WDR64

Column: mmc7.xlsx-TableS6-Unnamed_122
Caption: We performed MEGENA on the transcriptomic data corresponding to each sex (Tables S5 and **S6**)  Table S6. Male ferrets: MEGENA network module composition, related to Figure 4
Genes (35): C11orf65, CCDC32, CD1C, CD1D, CDCA7L, CNR2, COL11A2, EGR3, ENPP1, FAM81A, FCER2, FUCA1, HLA-DOA, IMP4, LBH, LYRM1, MRAP, PER2, PMS2, PODXL, PPP2R3A, PSD2, PTPRT, RASGRP3, RPUSD2, SCNM1, SCRN3, SEPTIN3, SORBS3, TAF15, THOC5, TMEM216, TSPYL5, TULP3, ZBTB46

Column: mmc7.xlsx-TableS6-Unnamed_123
Caption: We performed MEGENA on the transcriptomic data corresponding to each sex (Tables S5 and **S6**)  Table S6. Male ferrets: MEGENA network module composition, related to Figure 4
Genes (51): ABRAXAS1, BBOF1, BRCA2, C5orf22, CASD1, CCDC181, CFAP69, COIL, CTIF, DCAF17, EXOSC8, GTF3C3, LINS1, MEAF6, MIGA1, MTRF1, NR1D2, OSGEPL1, PAXBP1, PGRMC2, PMS1, POGLUT1, RAD17, RDH10, SPICE1, ST7L, TAF1A, TCAIM, TERF1, THAP6, TMEM209, TRMT10B, TRMT61B, TTC14, WDR72, WDR75, YAE1, ZBED5, ZBTB26, ZC3H14, ZFAND1, ZFP2, ZMYM1, ZNF354C, ZNF365, ZNF383, ZNF41, ZNF420, ZNF454, ZNF527, ZNF790

Column: mmc7.xlsx-TableS6-Unnamed_124
Caption: We performed MEGENA on the transcriptomic data corresponding to each sex (Tables S5 and **S6**)  Table S6. Male ferrets: MEGENA network module composition, related to Figure 4
Genes (106): ACACA, ACVR2B, AFF3, AGO1, ALDH6A1, API5, ARMH3, ATP8A1, BACH2, BAZ1B, BMPR1B, BRCC3, C2CD3, CBLB, CCDC6, CCDC62, CCDC88C, CCSAP, CHD6, CHIC1, CNOT9, CPSF6, CSTF2T, DHX33, DVL2, DYNC2H1, EDC3, FER1L5, FGD1, FIP1L1, FOXO1, GATB, GTF3C4, HLCS, HORMAD1, HSD17B11, IKZF3, IL17RD, ITGB3BP, ITPR3, KAT6B, KDM2B, KIAA1549, KLHL11, KLHL42, LANCL1, MAN2A2, MKRN2, MMGT1, MRS2, MSI2, MTOR, MYEF2, NAP1L3, NAPEPLD, NEK9, NIPAL3, NLRC3, OXSR1, PDP1, POLR3B, PRR29, RAB39B, RALGPS2, RASGRP1, RNF150, RNF17, RNF4, RUBCN, SBK1, SEMA4F, SEMA4G, SLC35E3, SLC38A1, SLC7A1, SLC7A6, SLC9A7, SMARCC1, SNX30, SPTBN1, ST6GAL1, STARD9, TANGO6, TBL2, THNSL1, TIGD1, TM2D3, TMEM44, TNPO3, TRAPPC3, TRIB3, TTC28, TUBGCP3, URB1, USP13, USP49, VASN, WDR82, WFIKKN1, XKRX, XTBD1, ZDHHC21, ZDHHC23, ZNF169, ZNF831, ZSCAN16

Column: mmc7.xlsx-TableS6-Unnamed_125
Caption: We performed MEGENA on the transcriptomic data corresponding to each sex (Tables S5 and **S6**)  Table S6. Male ferrets: MEGENA network module composition, related to Figure 4
Genes (10): ANKLE2, ARHGAP35, FBXL17, KIAA1958, MGAT5, NEU3, RTL6, TMEM245, UBE2J2, ZNF609

Column: mmc7.xlsx-TableS6-Unnamed_126
Caption: We performed MEGENA on the transcriptomic data corresponding to each sex (Tables S5 and **S6**)  Table S6. Male ferrets: MEGENA network module composition, related to Figure 4
Genes (67): ABCE1, AMN1, BRD7, BRIX1, CCDC66, CDC40, CETN3, CHAC2, CPAP, CUL5, CWC27, DIS3, EIF3J, ESCO2, ESD, ESF1, EXOC6, FAAP24, FAM133B, FRA10AC1, GFM1, GPALPP1, GPR160, GRSF1, GTPBP10, ICE2, IFT81, IMMP1L, L2HGDH, LNX1, LYAR, MANEA, MEX3C, MIMS1, MPHOSPH10, MRE11, NAA35, NLN, NMD3, NOL11, OBI1, ODR4, OPA1, PDIK1L, PHAX, POLR2B, PPP4R3A, PPWD1, PRMT3, PSIP1, RAB33B, RNGTT, RNMT, SAMTOR, SLC25A14, TAF1D, TCEA1, TFAM, THAP12, TMEM168, TRIM59, USP16, VPS50, ZCCHC9, ZGRF1, ZNF280D, ZNF569

Column: mmc7.xlsx-TableS6-Unnamed_127
Caption: We performed MEGENA on the transcriptomic data corresponding to each sex (Tables S5 and **S6**)  Table S6. Male ferrets: MEGENA network module composition, related to Figure 4
Genes (425): AAAS, AAGAB, ABCC5, ABHD16A, ACHE, ADAP1, AGPAT2, AGPAT4, AGTRAP, AKAP8, AKAP9, AMT, ANAPC1, ANGEL1, ANKRD39, ANXA1, ANXA11, ANXA3, ANXA5, ANXA7, AP1M1, APLNR, ARHGAP27, ARHGEF6, ARL10, ARPC4, ARRDC2, ASRGL1, ATG4D, ATL2, ATP13A2, ATP6AP1, ATP6V0C, ATP6V1B2, ATP6V1H, ATXN7L2, BAIAP2L1, BAIAP2L2, BBS10, BCL2A1, BCL3, BCL7C, BIN3, BMAL2, C14orf119, CA5B, CAD, CALU, CAPG, CARF, CC2D1B, CCDC120, CCDC150, CCDC157, CCDC43, CCRL2, CD160, CD59, CDC23, CDIPT, CEP128, CEP162, CEP170B, CEP250, CEP290, CEP41, CEP89, CHAMP1, CHCHD7, CHD1L, CHI3L1, CHMP7, CHST13, CIB2, CIRBP, CLIC1, CLN8, CNN2, CNTNAP1, COA7, COL17A1, COP1, CORO1A, COTL1, CPSF3, CROCC, CYBA, CYBC1, DAG1, DBNDD2, DCST2, DDX46, DDX52, DENND10, DEPP1, DERL1, DGCR8, DHRSX, DHX29, DNAAF1, DNAH17, DNAJC2, DOT1L, DTX2, DTX3, DUS3L, DZANK1, E2F5, ECHDC3, EDEM2, EFHD2, EFR3B, EHBP1L1, EHD1, EI24, EIF2AK4, EIF2B5, EIF4EBP1, EIPR1, ELP1, EPS8L1, ERGIC3, ERI1, ERI2, EXTL2, FAM110A, FAM149B1, FAM174A, FASTKD5, FGD6, FGGY, FGR, FHIP2B, FHL3, FPGS, FPGT, FSAF1, G0S2, GAA, GALC, GALNT11, GALNTL5, GART, GEMIN6, GET1, GGH, GLIPR2, GNB2, GNL2, GNPTAB, GOLM2, GPBAR1, GRN, GTF2I, HCK, HCLS1, HDHD2, HEATR6, HEMK2, HMG20A, HMGCR, HSF4, HSPA9, HSPB1, HTATIP2, IER5, IL1RN, ING5, INTS13, INTS2, ITGB2, KCNIP2, KCNQ1, KICS2, KLHL36, LAMTOR4, LAMTOR5, LARP4, LCMT2, LEPROTL1, LITAF, LMNTD2, LPCAT3, LRCH3, LRP5, LSM10, LSP1, LST1, LTN1, MAP2K2, MAP4K3, MAP6D1, MAPK14, MAPKAPK5, MATCAP2, MBOAT7, MBTPS1, MED16, MED8, METRNL, MFAP1, MFSD1, MFSD12, MGAT1, MISP, MLH1, MPHOSPH9, MRPL24, MSH2, MTCH1, MTFMT, MVP, MYBPC2, MYNN, NAA50, NDRG3, NDUFAF5, NEMF, NFAM1, NFKBIA, NIPA1, NOA1, NOAZFP, NOL8, NOM1, NOP9, NR2E1, NTAQ1, NUDT13, NUDT3, NUP133, OS9, OSGIN1, PAAF1, PACSIN2, PACSIN3, PATJ, PCM1, PCMT1, PDLIM2, PDZD9, PEG3, PGAP2, PGBD1, PGS1, PHACTR4, PIGC, PKN1, PLA2G4A, PLA2G7, PLCB3, PLEKHG6, PLEKHN1, PLIN3, PMF1, PMPCB, POLM, POMT1, POMT2, PPP1R13B, PPP2R3B, PPT1, PRDM4, PRDX5, PREB, PRIM1, PRKDC, PRKX, PRR12, PRSS53, PSTPIP1, PTPDC1, PTPRE, PUM1, PURG, PXMP4, RAB22A, RABAC1, RABEP2, RADIL, RALB, RALBP1, RARA, RARS2, RASSF7, RBBP7, RBFOX2, RBM45, RCE1, RDH5, RDX, RELT, RGS3, RHOA, RHOC, RHOG, RIBC1, RINT1, RIOX2, RLIG1, RNASE6, RNH1, RPP21, RPS6KC1, RRAGB, RUSF1, RYR2, SART3, SCAMP2, SELP, SEPSECS, SERPINA1, SETD4, SETX, SFXN4, SH3BGRL3, SHROOM2, SKP2, SLC10A7, SLC16A3, SLC18B1, SLC25A27, SLC2A6, SLC35A2, SLC35H1, SLC39A7, SLC45A4, SLC46A1, SLC9A6, SMARCAD1, SMIM12, SMPDL3A, SMS, SNAPC3, SNX24, SOCS3, SPECC1L, SPI1, SRBD1, SRF, SRRD, SRSF11, STARD4, STAT5B, STK24, STK3, STK32C, STRADA, STX4, SURF6, TAF12, TAF1C, TBCB, TCIRG1, TCP11L1, TEAD2, TEDC1, TERF2, TFAP4, TFB1M, TIMM8B, TLE3, TLR3, TMEM268, TMEM62, TMEM67, TMOD3, TMTC3, TNF, TNFRSF1B, TOR4A, TP53BP1, TRADD, TREM2, TRIOBP, TRPC1, TSEN2, TSLIG3B, TSLIG3C, TTC21B, TTI1, TTYH3, TVP23B, TXLNG, TYROBP, UNC119, UPP1, UQCRC1, URB2, URGCP, USP37, USP51, USP54, VASP, VPS16, WDR20, WDR91, WRN, XPO4, YARS2, ZBBX, ZBTB7A, ZBTB7B, ZC3H8, ZCCHC4, ZFHX2, ZMYM4, ZNF134, ZNF154, ZNF219, ZNF331, ZNF335, ZNF345, ZNF346, ZNF467, ZNF469, ZNF554, ZNF577, ZNF606, ZNF770, ZNF784, ZNF789, ZNF829, ZNF835, ZNF837

Column: mmc7.xlsx-TableS6-Unnamed_128
Caption: We performed MEGENA on the transcriptomic data corresponding to each sex (Tables S5 and **S6**)  Table S6. Male ferrets: MEGENA network module composition, related to Figure 4
Genes (181): AAMP, AASDH, ABCB7, ABCD3, ABHD17C, ACTB, AEBP2, AIG1, AIP, APBA3, APC2, ARHGAP9, ARSA, ATP6V0D1, ATXN1, C11orf68, C19orf25, CAGE1, CAMK2D, CARD19, CBARP, CBX5, CCAR2, CDHR3, CDK8, CEP192, CFAP20, CLPB, CRCP, CSE1L, CTDSPL2, CWF19L1, CYP2R1, DARS1, DCDC1, DECR2, DEDD2, DNM1L, DPF2, DROSHA, ENTR1, EPN1, ERCC8, EXOG, FOLH1, FRMD8, GDPD3, GLCE, GNA15, GNPAT, GNPDA1, GPAM, GRK2, GSTCD, HAUS8, HEATR3, HEATR5B, HGS, HOOK1, IARS2, IGHMBP2, IL17RA, IL40, IL9R, INO80E, ITPKC, ITPRIP, KCTD13, KCTD6, KIAA2013, KLF15, LAMTOR1, LAPTM5, LENG1, LMAN2, LRRC47, MAP3K11, MAPK3, MCUR1, MED20, MFNG, MID1IP1, MMUT, MOB3A, MORN1, MPDU1, MPZL3, MRFAP1, MTMR14, MUL1, MVB12A, MYH9, MZF1, NET1, NFE2, NFYC, NR1H2, NSMCE4A, NT5DC3, NUP155, OCEL1, ORAI3, PCGF6, PEX3, PPP1R9B, PROP1, PRR13, PSD4, PTBP2, PTGS1, PXN, QRICH2, RAB20, RALY, RECQL, RELL2, RER1, REV1, RHBDD2, RNF32, RNFT1, SBF2, SCML1, SF3B2, SIRT2, SIRT6, SLC38A10, SLC3A2, SLC66A2, SNAPC1, SNX12, SNX20, SNX22, SOWAHD, TARBP1, TAX1BP3, TBC1D20, TBCE, TCF12, TEX14, TGFB1, TICAM1, TIMMDC1, TLN1, TLNRD1, TMC8, TMEM115, TMEM184B, TMEM185B, TMEM208, TMEM92, TNFSF14, TOLLIP, TRAF1, TRIM8, TRIR, TSC22D4, TSGA10, TSPAN14, TTI2, TUBGCP5, UBA2, UBQLN4, URI1, USHBP1, WBP11, WDPCP, WDR11, WDR35, XPOT, XRN2, YJU2, ZDHHC3, ZNF274, ZNF451, ZNF572, ZNF674, ZNF711, ZNF787, ZNF793, ZYX

Column: mmc7.xlsx-TableS6-Unnamed_129
Caption: We performed MEGENA on the transcriptomic data corresponding to each sex (Tables S5 and **S6**)  Table S6. Male ferrets: MEGENA network module composition, related to Figure 4
Genes (105): ANKRD28, ARF1, ARHGAP30, ASNS, ASNSD1, ATE1, ATG101, BAG5, BBS7, BKGD, C17orf75, C18orf21, C18orf54, C1orf52, CEBPZ, CENPU, CIAPIN1, CILK1, CMTM7, CNPY4, COMT, DBNL, DDX20, DLG3, ERBB2, ETAA1, FAM161A, G2E3, GCFC2, GGA1, GMFG, GNAI2, HACD3, HACL2, HAUS1, INPP5J, KDELR3, LEMD2, LNX2, LRRC42, LRRCC1, MARS2, MDFIC, MED17, MED6, METTL15, MRPS10, MTO1, NADK, NAPA, NFKBIB, NFXL1, NUDT12, NUDT19, NUP58, OSER1, OTUD6B, P4HA2, PAK1IP1, PEX26, PLEKHO2, POLDIP3, POLR2E, PSME3IP1, PTMS, PTTG1IP, QSER1, RAB35, RBM22, RBM28, RGS19, RNF220, RPAP3, RTF2, RTN4IP1, RUNX1, SELENOI, SELENOS, SHKBP1, SMC4, SMC5, SNAP29, SPATA7, SPDL1, SPRYD3, SRFBP1, SRPK1, SRSF3, STK40, SUPT4H1, SUZ12, TASOR, TEX10, THOC1, TIMM9, TMEM127, TPM1, TPP2, TRUB1, TUBE1, UBA5, UBXN1, VEZT, WDR36, ZNF329

Column: mmc7.xlsx-TableS6-Unnamed_130
Caption: We performed MEGENA on the transcriptomic data corresponding to each sex (Tables S5 and **S6**)  Table S6. Male ferrets: MEGENA network module composition, related to Figure 4
Genes (101): ADCY3, ALAS1, ALDH9A1, ALPK1, ANKRD24, APPL2, ARHGAP29, B3GLCT, BBS2, BRI3, BTG1, BZW1, C1QB, C1QC, CAMK1D, CARS1, CCDC24, CDKL2, CEP120, COQ3, CPAMD8, CSF3R, CUL1, DAAM1, DEDD, DNAJC17, EIF4G1, FAIM, FAM107B, FBXO22, GDI1, GPATCH3, HACL1, HIRA, IL15RA, INSR, KIAA1191, KRT10, LAPTM4B, LRRC1, LRRC59, LSM11, LTBP4, LTBR, LY96, MADD, MAGED1, MAP10, MAP4K4, MIF4GD, MOB3B, MPP7, MRPL39, NCSTN, NEK3, NOTCH1, NR4A1, NRN1, NUCB1, NUP107, PBX2, PEX1, PEX11A, PHKA2, POU6F1, PRNP, PSPH, PTCHD4, RBBP4, RHBDF2, RRAS, RUNX2, RYR1, SBNO2, SCPEP1, SEC22A, SERPINB2, SERPING1, SGSM2, SH2D3C, SLC11A1, SLC25A11, SLC31A1, SPAG1, STARD5, TCF7L2, TDRD9, TFE3, THAP1, TP53BP2, TTC39C, VWA5A, WDR13, ZCWPW1, ZNF140, ZNF354A, ZNF516, ZNF639, ZNF652, ZNF677, ZXDC

Column: mmc7.xlsx-TableS6-Unnamed_131
Caption: We performed MEGENA on the transcriptomic data corresponding to each sex (Tables S5 and **S6**)  Table S6. Male ferrets: MEGENA network module composition, related to Figure 4
Genes (56): ABLIM1, ACLY, AGPAT3, ANKS1A, ARFIP2, ATXN10, BUB3, CAT, CDC7, CELA1, CERS4, CTPS2, DIPK1A, DNMT3A, DOCK3, DYRK2, EHHADH, EIF2B3, ELK3, ETS1, FAM114A1, GPR52, GSPT1, IARS1, IGSF10, ILF3, INPP1, LIN9, LRBA, MRTFB, MTMR2, NFATC2, NIPSNAP1, NUP210, PARP16, PDCD4, POGK, POLG2, PPP1R26, PRMT6, PTCH1, RRAS2, SEPTIN11, SLAIN1, SLAMF1, SLC9A9, STIL, THOC3, TMEM109, TSPAN3, TTF2, TXN2, UNG, VAC14, WRNIP1, ZSWIM9

Column: mmc7.xlsx-TableS6-Unnamed_132
Caption: We performed MEGENA on the transcriptomic data corresponding to each sex (Tables S5 and **S6**)  Table S6. Male ferrets: MEGENA network module composition, related to Figure 4
Genes (53): ABCB9, AFTPH, AKIRIN1, AP4S1, APAF1, ATG12, BCL10, BTBD7, CAB39L, CARM1, COMMD9, CPEB2, DNAJB9, FAM135A, FBXO28, FNIP1, GPATCH2L, HNRNPU, HTR3B, IWS1, KTN1, MB, NRBF2, NUP42, OGFRL1, OSTM1, PPP1R15B, PTRHD1, QTRT1, RAP1GDS1, RASAL1, RNF145, RNF26, RRAGC, SAMD14, SAR1B, SERPINB7, SRR, STMN3, STRN3, SUN2, SUPT20H, SUV39H1, SWT1, TMEM184C, TMEM87A, TNK2, TOX4, TXNDC15, USP38, VPS45, WDR33, ZNF143

Column: mmc7.xlsx-TableS6-Unnamed_133
Caption: We performed MEGENA on the transcriptomic data corresponding to each sex (Tables S5 and **S6**)  Table S6. Male ferrets: MEGENA network module composition, related to Figure 4
Genes (32): ACAP1, AKAP8L, ANKRD49, ANKS3, ANKZF1, AP3M1, ARL15, ATP5F1C, B4GALNT4, BGLAP, BRAT1, CTC1, DISP1, FAM114A2, FASTK, GTF3C1, KAT8, NAPRT, NUDCD3, PCID2, POFUT2, PURA, RBFA, RRAD, SCYL3, SNRNP70, TREX2, ULK3, WRAP53, ZBTB48, ZNF576, ZNF875

Column: mmc7.xlsx-TableS6-Unnamed_134
Caption: We performed MEGENA on the transcriptomic data corresponding to each sex (Tables S5 and **S6**)  Table S6. Male ferrets: MEGENA network module composition, related to Figure 4
Genes (37): ADCK2, ADGRV1, AKAP11, AKAP3, ARGLU1, ARHGAP5, ATR, C1orf74, C2orf69, CEP295, CEP85, ERCC6, FNBP1L, FNDC3A, GEMIN5, JADE1, KLHL15, MANSC4, MOB1B, MTERF1, MTR, NBEA, NHLRC3, POLH, POLR3A, RALGAPA1, SLC39A1, TAF5, THADA, TUT4, UFL1, UTP25, YTHDC2, ZFP30, ZMYM6, ZNF215, ZNF397

Column: mmc7.xlsx-TableS6-Unnamed_135
Caption: We performed MEGENA on the transcriptomic data corresponding to each sex (Tables S5 and **S6**)  Table S6. Male ferrets: MEGENA network module composition, related to Figure 4
Genes (17): ALAS2, CDK2AP1, FKBP8, HBB, HBQ1, HBZ, PAM16, PKLR, PTPRN, SEPTIN4, SLC25A39, SLC38A5, SNCA, SPINK4, TMCC2, UBA52, ZG16

Column: mmc7.xlsx-TableS6-Unnamed_136
Caption: We performed MEGENA on the transcriptomic data corresponding to each sex (Tables S5 and **S6**)  Table S6. Male ferrets: MEGENA network module composition, related to Figure 4
Genes (60): AHSP, AMFR, ANP32E, ASB1, ASIC4, BIRC2, BPGM, CDKN3, CDR2, CLUH, CUL4A, CYB5A, DMAC2L, DMTN, DNAJA4, DYRK3, ELAVL1, EPB41, FAM117A, FECH, FHDC1, FRRS1, FUBP3, GCH1, HDIP1, HMGCL, JAZF1, KEL, LGALS1, MARCHF3, MED28, MFHAS1, MPP2, NANP, NCOA4, NGEF, NSD2, PABPC3, PAQR9, PTPA, RBP1, RMND5A, RUNDC3A, SLC2A8, SLC4A1, SORBS1, SOX6, SPECC1, SPHK1, SPTA1, SULT1C4, TBCEL, TENT5C, TRIM10, TRIM58, TROAP, TUBA4A, UBAP2, UBE2O, USP7

Column: mmc7.xlsx-TableS6-Unnamed_137
Caption: We performed MEGENA on the transcriptomic data corresponding to each sex (Tables S5 and **S6**)  Table S6. Male ferrets: MEGENA network module composition, related to Figure 4
Genes (48): ABI3, AKT3, ARL4A, BLVRB, BTBD19, BTRC, CARHSP1, CEP83, CHMP4B, CLIC2, CNPPD1, CTSE, DNAJB2, GCAT, H2AC25, HAGH, HEBP1, IFRD2, ISCA1, KLF1, LRRC28, MBOAT2, MEMO1, MIMS2, MKRN1, NFIX, NME4, NMNAT3, PCBP2, PHOSPHO1, PRDX2, PSMF1, RAB3IL1, RNF10, SC5D, SLC35A4, SMYD1, SSX2IP, TMOD1, TPT1, TSPAN33, TSPO2, TXNL1, UBXN6, WFDC1, YBX1, ZBTB44, ZFAND2B

Column: mmc7.xlsx-TableS6-Unnamed_138
Caption: We performed MEGENA on the transcriptomic data corresponding to each sex (Tables S5 and **S6**)  Table S6. Male ferrets: MEGENA network module composition, related to Figure 4
Genes (27): AP2M1, ATP5IF1, C11orf71, CDC34, COPE, COX6B1, CPOX, CRAT, CST6, ECH1, ELMO3, ELOB, GLUL, GUK1, HAX1, IDH3G, MGLL, MRPS21, PIGU, REX1BD, RPL38, RPS29, SLC25A1, SNRPD2, UBAC1, UCP2, ZNRD2

Column: mmc7.xlsx-TableS6-Unnamed_139
Caption: We performed MEGENA on the transcriptomic data corresponding to each sex (Tables S5 and **S6**)  Table S6. Male ferrets: MEGENA network module composition, related to Figure 4
Genes (24): ACSL1, ADD2, AGO2, BSDC1, COMMD6, CTNNBL1, DCAF12, DCUN1D1, ERMAP, HNRNPUL1, KAT2B, KRCC1, MRPL53, NDUFB9, PDAP1, PINK1, PSMD4, RANBP10, RNF181, TSG101, UBB, UBE2R2, VAMP8, YOD1

Column: mmc7.xlsx-TableS6-Unnamed_140
Caption: We performed MEGENA on the transcriptomic data corresponding to each sex (Tables S5 and **S6**)  Table S6. Male ferrets: MEGENA network module composition, related to Figure 4
Genes (47): ABTB2, ACSS1, AGTPBP1, ANAPC15, APBB1IP, ARHGAP21, ASB11, ATP6V1C1, AUH, BCCIP, CCDC15, CDH24, CFAP95, CHIC2, CHPT1, DNAI4, ERG, FZD1, KLF5, MBD2, MMP27, MOSPD2, MTERF3, MTIF3, MTNAP1, NACAD, NDUFAF6, NFIL3, ORAI2, PDSS2, PNP, PTPN2, QPCT, RAB31, RIT1, RMDN3, S100A8, SLC16A7, SLCO4C1, SPTLC2, THY1, TMEM165, TMEM267, TSTD1, TXNDC11, USP27X, ZNF461

Column: mmc7.xlsx-TableS6-Unnamed_141
Caption: We performed MEGENA on the transcriptomic data corresponding to each sex (Tables S5 and **S6**)  Table S6. Male ferrets: MEGENA network module composition, related to Figure 4
Genes (57): ACSS2, AKT1, ALDH1L2, ALKBH4, APLP2, ARL14EP, B4GALNT2, CKB, CPNE2, CXCR4, DDIT4, DNAJC5, DUS2, DUSP1, ENOX2, EPHA1, ERN2, FAM47E-STBD1, FCSK, FYTTD1, GRINA, GRK5, GSS, IKBKB, INO80, INTS7, LRRC61, MAPK13, MICALL2, MTX3, MYC, NAT9, NEO1, NHERF1, NOTCH4, PDK2, PIGG, PIGN, PLCD3, PTGES, RNF6, RUFY4, S100A2, SARAF, SCD, SEMA4B, SEPTIN9, SERINC2, SHROOM3, SLC12A9, SLC29A1, TFPT, TMCO4, TMEM86A, TMOD4, TNFAIP8, ZKSCAN5

Column: mmc7.xlsx-TableS6-Unnamed_142
Caption: We performed MEGENA on the transcriptomic data corresponding to each sex (Tables S5 and **S6**)  Table S6. Male ferrets: MEGENA network module composition, related to Figure 4
Genes (19): AARS2, AMPD2, ASXL1, CBX1, KPTN, LMO4, MAST2, MGAM, MYBPC3, NAALADL1, NUP93, PFKP, PPFIA1, PPP1R10, PROK2, RGS22, SBSN, STAG3, SUCLG2

Column: mmc7.xlsx-TableS6-Unnamed_143
Caption: We performed MEGENA on the transcriptomic data corresponding to each sex (Tables S5 and **S6**)  Table S6. Male ferrets: MEGENA network module composition, related to Figure 4
Genes (18): ABCA13, ANKRD34C, ANO10, C3, CD177, CKAP4, CP, CPNE3, CSTA, DHDDS, GYS1, MMP8, NHSL2, PADI4, PGLYRP1, PGM2, S100A12, VPS53

Column: mmc7.xlsx-TableS6-Unnamed_144
Caption: We performed MEGENA on the transcriptomic data corresponding to each sex (Tables S5 and **S6**)  Table S6. Male ferrets: MEGENA network module composition, related to Figure 4
Genes (79): ADARB2, AFMID, ALOX5AP, APLP1, ARFGAP2, C3orf18, CARD11, CBFA2T3, CDC42, CNEP1R1, COMMD5, COMP, CSKMT, DDX23, DDX51, DDX56, DHRS1, DHX37, DMXL2, DPH2, EFCAB12, FARSA, FDXR, FTSJ3, GCDH, GCN1, GRAMD4, HGH1, ID3, KCTD15, LARGE2, M1AP, MAPKAPK2, MORC2, NEMP1, NMT1, NOXRED1, NSUN5, NTHL1, OSTF1, OVCA2, PACSIN1, PARP1, PDCD11, PGK1, PHC1, PHYKPL, PIM2, PLEKHA7, PNPLA3, POLR1B, POLR3E, POLRMT, PRKD2, PUS1, RANGRF, RBM15, RCCD1, RNF121, RNF144B, SCAMP4, SERHL2, SERPINB10, SFI1, SLC25A19, SLC2A5, SMYD3, SNN, SPOUT1, TMEM177, TRIP13, TRMT2A, TRMU, UPF3A, VIRMA, VSIG10L, WDR1, ZNF202, ZSCAN25

Column: mmc7.xlsx-TableS6-Unnamed_145
Caption: We performed MEGENA on the transcriptomic data corresponding to each sex (Tables S5 and **S6**)  Table S6. Male ferrets: MEGENA network module composition, related to Figure 4
Genes (15): C15orf61, CRBN, DHPS, IFI6, MEX3B, MLH3, NAT10, PHF20L1, PTH1R, RMDN1, SEC24B, SELENOP, TUSC2, WHAMM, WWP1

Column: mmc7.xlsx-TableS6-Unnamed_146
Caption: We performed MEGENA on the transcriptomic data corresponding to each sex (Tables S5 and **S6**)  Table S6. Male ferrets: MEGENA network module composition, related to Figure 4
Genes (12): AP5B1, BIRC5, CUEDC1, FUBP1, GLT1D1, KCNK7, LRFN1, PNPLA2, SPPL2B, TPMT, VPS28, ZUP1

Column: mmc7.xlsx-TableS6-Unnamed_147
Caption: We performed MEGENA on the transcriptomic data corresponding to each sex (Tables S5 and **S6**)  Table S6. Male ferrets: MEGENA network module composition, related to Figure 4
Genes (134): ACSL3, ADSL, AGFG1, AKIRIN2, ALKBH8, ANKRD50, AQP9, ARG2, ARL8B, ATG9A, ATP6AP2, AZIN1, BCL2L15, BLVRA, BTBD10, C1orf159, CACNA2D2, CCL21, CD69, CD82, CERS5, CHRM3, CIDEB, CITED2, CLN6, COLEC11, CRKL, CYTIP, DNAJC3, EDEM1, EEIG2, EFCAB14, EIF2D, ELL2, ETS2, FBP1, FBXO33, FBXO40, FBXW2, FBXW9, FOSL2, FTO, FXN, GFER, GFM2, GLYCTK, GPAT4, GPR183, GSTZ1, GUCD1, IFT38, IL18, IL18R1, IL18RAP, IL1RAP, IRAK3, IRAK4, ITFG2, ITGA3, JUN, KIF1B, KIF1C, KLHL2, KLHL5, LACTB, LARS2, LRRC27, LTBP3, MCEMP1, MCMBP, METTL9, NAB2, NDFIP2, NSMF, NSUN4, OAZ2, OMA1, PDHA1, PDK3, PHKG1, PIK3IP1, POLR1G, PPARD, PPP4R1, PRKAR1A, PROSER2, PRSS36, PSTK, RAB27A, RABEP1, RABGAP1, RABGEF1, RABIF, RASA2, RBBP8, RBM19, RHOB, RNF135, RPL3L, RTL5, RTN3, SEC23B, SEC24D, SELE, SEMA4A, SGMS1, SIRAL2, SLA, SLC27A1, SLC43A2, SNAPC5, SPIDR, SRD5A3, SSR1, ST3GAL4, TBL3, TCAF1, TECPR2, THNSL2, TKTL1, TMED2, TMEM183A, TMLHE, TRAPPC5, TRPC4AP, UBIAD1, UIMC1, UTP15, WTAP, XDH, ZFAND5, ZNF19, ZNF438, ZNF839

Column: mmc7.xlsx-TableS6-Unnamed_148
Caption: We performed MEGENA on the transcriptomic data corresponding to each sex (Tables S5 and **S6**)  Table S6. Male ferrets: MEGENA network module composition, related to Figure 4
Genes (164): ACOT9, ADGRE1, AFG3L2, ALG8, ANKRD27, ASAH1, ASCC1, ASPH, ATOSB, ATP7A, BASP1, BPHL, BTBD8, CACNA2D4, CASP2, CCR1, CEBPB, CLN5, CMTM6, CNOT3, COA1, COPG1, COPS3, COQ10A, CPN1, CPNE8, CRYL1, CSF2RB, CTDSP2, CXCR2, DCAF5, DCBLD1, DDA1, DESI1, DGAT1, DMRTC2, ELL, ERAL1, ERI3, FAF1, FAM185A, FCHO2, G3BP1, GAS7, GBGT1, GMIP, GPR84, GSKIP, HBEGF, HDAC3, HDAC4, HINT3, HIP1, HK3, HMGN4, HS1BP3, HSF1, ICAM2, ID2, IFNAR2, IFNGR2, IFT43, INPP4A, ITPRIPL2, IVD, KLF10, KRABD2, LARP4B, LAS1L, LASP1, LMTK2, LPCAT2, LYPD4, MAP2K4, MAST3, METTL13, MIPEP, MMP25, MRI1, MRM3, MRPL46, MTF1, NAP1L4, NAPB, NDRG1, NEDD1, NLGN3, NOD2, NOL10, NPTN, NRBP2, NUBPL, PALM, PARL, PEAK3, PLEKHB2, PLEKHM2, PPP1R3B, PPP2R5C, PREX1, PRKAB1, PRKCZ, PSTPIP2, PTAFR, PTGER4, PTPRA, PYROXD1, RAB1B, RBM17, RMP64, RPS6KA1, RPS6KA4, SCFD1, SDC2, SEC14L1, SEH1L, SETD9, SGPL1, SIK3, SKIC8, SLAIN2, SLC19A3, SLC25A43, SLC2A1, SLC35A1, SLC9A1, SNAI1, SNRPA1, SNX18, SPINT2, SQLE, STOX1, STXBP2, SUPT16H, SUPV3L1, SVIL, SYK, TBC1D14, TDG, TLR4, TMEM248, TOMM40L, TRAF6, TSEN34, TSEN54, TUFT1, TUT7, UBA1, ULK1, USP39, UTP4, WDR18, WDR74, YPEL5, YWHAG, ZBTB16, ZDHHC16, ZFP69, ZNF211, ZNF214, ZNF300, ZNF777, ZRANB3, ZSWIM6

Column: mmc7.xlsx-TableS6-Unnamed_149
Caption: We performed MEGENA on the transcriptomic data corresponding to each sex (Tables S5 and **S6**)  Table S6. Male ferrets: MEGENA network module composition, related to Figure 4
Genes (48): ADAT3, AKTIP, ANXA4, BST1, C16orf54, CC2D2A, CNOT12, CSF2RA, DYRK1B, EIF4G3, FBXL5, FLT3, GDF9, GPRASP1, HEXIM1, HNRNPH2, IAH1, KCNJ2, KDM1A, MAP2K6, MAVS, METTL18, MRM2, NFKB1, PCLO, PGAP3, PTPN1, RNF146, RPP38, SAP30L, SCN9A, SEL1L3, SELPLG, SERINC3, SIPA1L1, SLC31A2, SLC33A2, TFCP2, TIAM2, TMEM101, TMEM143, TMEM273, TMEM50B, TSPAN17, TXNRD2, UBE2H, VAMP3, ZNF250

Column: mmc7.xlsx-TableS6-Unnamed_150
Caption: We performed MEGENA on the transcriptomic data corresponding to each sex (Tables S5 and **S6**)  Table S6. Male ferrets: MEGENA network module composition, related to Figure 4
Genes (34): ACTN4, AMPD3, ARFGAP3, ARHGAP39, C11orf24, C5AR1, DNMBP, FAM110B, FGFRL1, GRAMD1A, GSK3A, GSR, ITPK1, KCNJ15, LDAF1, LONRF3, MAD1L1, MOGAT1, OSCAR, P2RY2, PGLYRP2, PLEKHM1, RAB3D, RARG, RIOK2, RPUSD4, SH2B2, SLC25A44, SLITRK2, SMIM8, ST3GAL2, ST3GAL6, TMEM26, XXYLT1

Column: mmc7.xlsx-TableS6-Unnamed_151
Caption: We performed MEGENA on the transcriptomic data corresponding to each sex (Tables S5 and **S6**)  Table S6. Male ferrets: MEGENA network module composition, related to Figure 4
Genes (48): AK9, BCL6, BIN2, CHST11, CLYBL, COMMD3, CSTPP1, CYRIA, DDAH2, DPH5, EAF1, FOXRED2, GADD45A, GLS2, GNAT2, HBP1, IFNAR1, IL36G, KBTBD12, L3MBTL2, MBP, MIDN, MROH5, MRPL19, MYADM, NDEL1, NEDD4L, P2RY13, PIGV, PIK3R5, PRDM2, PWP1, RAB11FIP1, RAB39A, RIC8B, SEMA6C, SKI, SMAP2, SOD2, SYNGR2, TARS2, TOM1L1, TOMM70, USP10, WARS2, WWTR1, XPO6, ZNF333
